Paper: PMC11652211
Source: Rummagene, which extracts columns of genes from supplementary tables. Genes are given as human symbols even where the study used another organism, and not in the table's order.

Column: Table1.docx-0-LGI3
Genes (14): ACTG2, ARFGEF3, ATOX1, ATP13A1, HOOK2, ITPKB, MAFK, MAP1B, MFSD2B, MPRIP, PLPP2, PSMA2, SUPT20H, WNT3A

Column: Table1.docx-0-ZNF117
Genes (15): ATCAY, COL20A1, HADH, IGSF9B, ING1, NOC4L, OR52H1, PAQR5, PRR23B, RAB8A, SEC16A, SLC2A4RG, TBC1D10B, TNS3, ZFTRAF1

Column: Table1.docx-0-CROCCP3
Genes (11): CLASRP, IHO1, IL2RB, KCNQ3, KIDINS220, SCAMP4, SHROOM2, SLC7A5, TNK1, ZMIZ1, ZNF707

Column: Table1.docx-0-SMYD3
Genes (13): ARMS2, C1orf21, CA5A, CFAP410, GALNT10, IGF2R, MISP3, OCSTAMP, OR2T29, OR2T5, PLRG1, PPP1R16A, UBE3B

Column: Table2.docx-0-Symbol
Genes (13): C1orf21, GALNT10, HADH, IGF2R, KIDINS220, LGI3, MAFK, MAP1B, MPRIP, SLC7A5, TNS3, UBE3B, ZNF707
